Source: Rummagene, which extracts columns of genes from supplementary tables. Genes are given as human symbols even where the study used another organism, and not in the table's order.

Genes (9): SLC36A2 TMEM26 CIDEA TNFRSF9 P2RX5 CITED1 UCP1 TBX1 FGF21
Column: 12986_2016_Article_81.nxml--Gene
Caption: Member 10 (Slc7a10/ASC1 neutral amino acid transporter, y + system), WAP four-disulfide core domain **2**  List of primer/probe setsUCP1CIDEACox8bSerpina3kWdnm1-likeASC1FGF21P2RX5PAT2CITED1CAR4TBX1CD137TMEM26PDGFR-α

Paper: PMC4797138
